Paper: PMC3423756
Source: Rummagene, which extracts columns of genes from supplementary tables. Genes are given as human symbols even where the study used another organism, and not in the table's order.

Column: rado-45-04-279.nxml--Unnamed_0
Caption: from previous studies performed at our laboratory.11–14 The number of the patients listed in **Table 2**  Expression of NF-κB phosphorylated at Serine-536 in relation to biological factors expressed in rectal cancerWeak (%)TEM1WeakStrongFXYD3PRLp73MAC30
Genes (5): ARHGAP24, CD248, FXYD3, PRL, TMEM97
